Paper: PMC10981052
Gene lists read by software from the paper's tables and supplementary files (Rummagene). Names were converted to human gene symbols, whatever the organism studied; row order is not kept.

Column: main.nxml-Table_1-id
Genes (12): ERRFI1 HEPACAM ID1 IGFBP1 MAP2K3 NANOG PRKCD PTTG1 RAD21 SOX5 TLR3 WT1

Column: mmc1.txt--ID
Genes (272): AAK1 ABI3 ACLY ADCK5 AGT AKR1B1 AKT1 ALOX15B AR ARPC1B ASF1A ASPH ATF7IP ATM AURKA AXL BAG3 BCL6 BHLHE40 BLK BLVRA BMI1 BRAF BRCA1 BRD7 BTG3 CAV1 CBX7 CBX8 CCN1 CCND1 CDK1 CDK18 CDK2AP1 CDK4 CDK6 CDKN1A CDKN1B CDKN1C CDKN2A CDKN2AIP CDKN2B CEBPB CENPA CHEK1 CKB CPEB1 CSNK1A1 CSNK2A1 CTNNAL1 CXCL1 DDB2 DEK DGCR8 DHCR24 DHX9 DLX2 DPY30 DUSP16 DUSP3 E2F1 EHF ENDOG EPHA3 ERRFI1 ETS1 ETS2 EWSR1 EZH2 FASTK FBXO31 FOS FOXM1 FOXO3 FXR1 G6PD GAPDH GATA4 GKN1 GLB1 GNG11 GRK6 HDAC1 HDAC4 HEPACAM HIVEP1 HJURP HK3 HMGB1 HRAS HSPA5 HSPB2 ID1 ID4 IFNG IGFBP1 IGFBP3 IGFBP5 IGFBP6 IL1A ING1 ING2 IRF3 IRF5 IRF7 ITGB4 ITPK1 ITPKB ITSN2 KCNJ12 KDM4A KDM5B KL KSR2 LATS1 LEO1 LGALS3 LIMA1 LIMK1 MAD2L1 MAGEA2 MAGOH MAGOHB MAP2K1 MAP2K2 MAP2K3 MAP2K6 MAP2K7 MAP3K6 MAP3K7 MAP4K1 MAPK12 MAPK14 MAPKAPK5 MAST1 MATK MCL1 MCRS1 MDH1 MECP2 MMP9 MOB3A MORC3 MVK MXD4 MYC MYLK NADK NANOG NDRG1 NEK1 NEK4 NEK6 NFE2L2 NINJ1 NOTCH3 NOX4 NR2E1 NTN4 NUAK1 OTX2 P3H1 PAK4 PATZ1 PBRM1 PCGF2 PDCD10 PDIK1L PDPK1 PDZD2 PEBP1 PEX19 PIAS4 PIK3C2A PIK3R5 PIM1 PKM PLA2R1 PML PMVK PNPT1 POT1 POU5F1 PPM1B PPM1D PRKCD PRKCH PRMT6 PROX1 PRPF19 PSMB5 PSMD14 PTTG1 RAD21 RAF1 RB1 RBP2 RBX1 RNASEL RPS6KA6 RSL1D1 RUNX1 RUVBL2 SENP1 SENP2 SENP7 SERPINE1 SFN SGK1 SIK1 SIN3B SIRT1 SIRT6 SIX1 SLC13A3 SLC16A7 SMARCA4 SMARCB1 SMG1 SMURF2 SNAI1 SOCS1 SOD1 SORBS2 SOX2 SOX5 SP1 SPIN1 SPOP SRC SREBF1 SRSF1 STAT5B STK32C STK40 SUPT5H SYK TACC3 TBX2 TERF2 TERT TFAP4 TFDP1 TGFB1I1 TLR3 TMSB4X TNFSF13 TNFSF15 TOP1 TP53 TP63 TPR TRIM28 TRPM8 TXN TXNIP TYK2 UBTD1 USP1 VEGFA VENTX WNT16 WNT2 WRN WT1 WWP1 XAF1 YAP1 YPEL3 ZFP36 ZMAT3 ZNF148

Column: mmc2.txt--ID
Genes (81): ADCK5 ALOX15B ASPH AURKA AXL BRCA1 CAV1 CBX7 CBX8 CCN1 CDK1 CDK4 CDKN2A CENPA CHEK1 CTNNAL1 DLX2 E2F1 ETS1 EZH2 FASTK FOS FOXM1 FXR1 G6PD GAPDH GNG11 HDAC1 HJURP HK3 HSPB2 ID4 IFNG IGFBP3 IGFBP5 ITGB4 KDM5B KL LIMK1 MAD2L1 MAGOHB MAP2K6 MAPK12 MAST1 MMP9 MYLK NDRG1 NOTCH3 NOX4 NR2E1 NTN4 OTX2 P3H1 PDCD10 PDZD2 PIK3R5 PKM PLA2R1 PNPT1 POU5F1 PRPF19 PSMD14 PTTG1 RBP2 SFN SIX1 SOX2 SOX5 TACC3 TBX2 TERT TFAP4 TFDP1 TNFSF13 TP63 TRPM8 TXN TXNIP WNT16 WNT2 ZFP36
